Paper: PMC8763788
Source: Rummagene, which extracts columns of genes from supplementary tables. Genes are given as human symbols even where the study used another organism, and not in the table's order.

Column: 18_2021_Article_4100.nxml--Abbrev
Caption: conditions. The number of mice used in each analysis is indicated in Supplemental Table **1**  Proteins analyzed in the targeted proteomics analysisCSACO2SDHASDHBCYCCY1QCR2COX2ATPAATPBPDHA1DLATDLDHGRP75HSP60SOD1SOD2ENOAENOBENOGPKMGAPDH
Genes (16): ACO2, CS, CYCS, DLAT, DLD, GAPDH, HSPA9, HSPD1, MT-CO2, PDHA1, PKM, SDHA, SDHB, SOD1, SOD2, UQCRC2
